Source: Rummagene, which extracts columns of genes from supplementary tables. Genes are given as human symbols even where the study used another organism, and not in the table's order.

Genes (9): MT-CO2 SOD3 COL2A1 MMP3 IL6 ACAN MMP13 CAT GAPDH
Column: mmc1.docx-0-Gene_Name

Paper: PMC13579037
